Gene lists read by software from the paper's tables and supplementary files (Rummagene). Names were converted to human gene symbols, whatever the organism studied; row order is not kept.

Genes (6): FTL, GADD45B, NR4A1, PCK1, RNF122, RPS29
Column: pnas.2414738122.sd03.xlsx-Sheet1-Unnamed_4

Genes (9): CGA, CNOT4, FTH1, MRPL2, NEDD9, NEFL, NR4A2, PER1, RPL3
Column: pnas.2414738122.sd03.xlsx-Sheet1-Unnamed_5

Genes (8): ATF3, BMP2, COL1A1, NEFL, PER1, PSRC1, RPL3, UBA52
Column: pnas.2414738122.sd03.xlsx-Sheet1-Unnamed_6

Genes (7): ATF3, DUSP1, KRT17, PER1, RPL31, SLFN11, UBA52
Column: pnas.2414738122.sd03.xlsx-Sheet1-Unnamed_7

Genes (7): ATF3, DUSP1, FOSL2, JUNB, RPL22L1, RPL31, RPL34
Column: pnas.2414738122.sd03.xlsx-Sheet1-Unnamed_8

Genes (7): FOSL2, GADD45B, NR4A1, NUP50, RIPK1, RPL34, RPS3
Column: pnas.2414738122.sd03.xlsx-Sheet1-Unnamed_9

Genes (6): NR4A1, RIPK1, RPS13, RPS3, SLFN11, YPEL3
Column: pnas.2414738122.sd03.xlsx-Sheet1-Unnamed_10

Genes (6): AGO2, CTH, EN2, KRT17, RIPK1, RPS13
Column: pnas.2414738122.sd03.xlsx-Sheet1-Unnamed_11

Genes (5): BMP2, CTH, EDC3, JUNB, MRPL34
Column: pnas.2414738122.sd03.xlsx-Sheet1-Unnamed_12

Genes (5): BMP2, EN2, RIPK1, RPS13, SYAP1
Column: pnas.2414738122.sd03.xlsx-Sheet1-Unnamed_13

Paper: PMC11874449
